Paper: PMC8008106
Source: Rummagene, which extracts columns of genes from supplementary tables. Genes are given as human symbols even where the study used another organism, and not in the table's order.

Column: Table_1.xlsx-Foglio1-RELEVANT_GENE_ALTERATIONS
Caption: and gene rearrangements in 34 selected genes. The results revealed very few mutational events (**Supplementary Table 1**)  Mutational events in the primary tumor and TMT relapse in sarcoma samples  Click here for additional data file
Genes (12): BRAF, FANCA, KDR, KEAP1, KIT, KRAS, MTOR, PDGFRA, PIK3C2G, POLE, PTPRO, SPEN

Column: Table_1.xlsx-Foglio1-Unnamed_2
Genes (14): BRAF, CARD11, FANCA, KDR, KEAP1, KIT, KRAS, NF1, PDGFRA, PIK3C2G, PMS2, PTPRO, RAC1, SPEN
